Paper: PMC5742672
Gene lists read by software from the paper's tables and supplementary files (Rummagene). Names were converted to human gene symbols, whatever the organism studied; row order is not kept.

Column: JCMM-22-38.nxml--Target
Caption: genetic components of EBV were first discovered in GC by Burke et al. in **1**  Viral and cellular targets of EBV miRNAs in GCViral DNA polymerase BALF5BIDPUMADICER1 LOC553103CDH1FOXP1BRUCETOMM22BAD Viral BZLF1 & BRLF1BIM (BCL2L11)
Genes (8): BAD, BBC3, BID, BIRC6, CDH1, DICER1, FOXP1, TOMM22
